Paper: PMC8484522
Source: Rummagene, which extracts columns of genes from supplementary tables. Genes are given as human symbols even where the study used another organism, and not in the table's order.

Column: Table_1.xls-Supplementary_Table1-Ferrotosis-related_genes
Caption: To identify ferroptosis-related lncRNAs, 60 ferroptosis-related genes were retrieved from the previous literature (**Supplementary Table S1**)  Click here for additional data file
Genes (60): PGD, AKR1C2, NCOA4, HSPB1, HSBP1, AKR1C1, GCLC, PEBP1, MT1G, SQLE, ALOX5, CHAC1, ACACA, CS, NFS1, PTGS2, IREB2, CRYAB, SAT1, ACO1, G6PD, RPL8, ALOX15, NFE2L2, FTH1, NQO1, KEAP1, ABCC1, AKR1C3, AIFM2, GCLM, TFRC, PHKG2, ACSL4, STEAP3, DPP4, CD44, GOT1, ALOX12, SLC1A5, GPX4, CARS1, GSS, CBS, FDFT1, SLC7A11, EMC2, ACSF2, FANCD2, HMGCR, CISD1, GLS2, HMOX1, ACSL3, ZEB1, TP53, ATP5MC3, FADS2, NOX1, LPCAT3
